Paper: PMC6002775
Gene lists read by software from the paper's tables and supplementary files (Rummagene). Names were converted to human gene symbols, whatever the organism studied; row order is not kept.

Column: v1.xml-Table_IV-Interleukin_6_IL-6
Genes (15): C10orf71, CARMIL1, COL5A2, EBF3, EIF3A, MREG, NKAIN1, NWD2, PARVB, PDIA5, PROC, RAB3GAP1, SLC9A8, TPRG1, ZRANB3
